Gene lists read by software from the paper's tables and supplementary files (Rummagene). Names were converted to human gene symbols, whatever the organism studied; row order is not kept.

Genes (8): C12orf57 C2 C3 C4A C5 C6 C7 C9
Column: v1.xml-Table_1-Subject

Paper: PMC2891927
